Paper: PMC11012180
Gene lists read by software from the paper's tables and supplementary files (Rummagene). Names were converted to human gene symbols, whatever the organism studied; row order is not kept.

Column: ijms-25-03785.nxml-Table_1-Gene
Genes (13): MT-ATP6, MT-ATP8, MT-CO1, MT-CO2, MT-CO3, MT-CYB, MT-ND1, MT-ND2, MT-ND3, MT-ND4, MT-ND4L, MT-ND5, MT-ND6
